Paper: PMC12181340
Source: Rummagene, which extracts columns of genes from supplementary tables. Genes are given as human symbols even where the study used another organism, and not in the table's order.

Column: 41698_2025_985_MOESM1_ESM.docx-2-Supplemental_Table_3_1
Genes (25): AGO2, AMER1, ARID1A, ATM, AURKA, BRD4, CCT6B, CDC73, CHEK2, EPHA7, FANCC, FGFR3, FOXL2, HDAC4, HLA-A, IKZF1, NOTCH1, NOTCH4, PBRM1, PRDM1, SESN1, SMO, STAG2, TET2, TP53
